Paper: PMC8261504 (part 132 of 183)
Source: Rummagene, which extracts columns of genes from supplementary tables. Genes are given as human symbols even where the study used another organism, and not in the table's order.

Column: ADVS-8-2101458-s006.xlsx-S_Table_8_1_TCGA-Unnamed_155
Caption: Supporting Table 8.1  Click here for additional data file
Genes (759): ABAT, ABCG1, ABHD5, ABR, ABTB3, ACADM, ACP3, ACSM3, ACTL6B, ADD2, ADGRA3, ADGRG6, ADGRV1, ADRA1A, ADRB1, ADRM1, AFF1, AKAP1, AKR1B1, ALDH1A1, ALDH2, ALDH3A2, ALDOC, AMFR, AMOTL1, ANAPC5, ANK3, ANPEP, ANXA2, AP1B1, AP2B1, AP5M1, APEX1, APP, ARAF, ARHGEF40, ARHGEF7, ARL4A, ARMCX3, ARNT, ARSA, ASB8, ATP12A, ATP2B4, ATP4B, ATP5F1D, ATP6V0E1, ATP6V1A, ATXN10, AURKA, BAALC, BABAM1, BAMBI, BANF1, BARD1, BBOF1, BCL11A, BDKRB1, BDNF, BMP6, BPIFA1, BRD9, BRI3BP, BSG, BTN2A1, C12orf60, C1S, C1orf53, C5AR1, C6orf118, CA12, CACHD1, CAMK2A, CAMK2B, CAMP, CAV2, CAVIN1, CAVIN2, CBS, CCDC17, CCDC38, CCDC80, CCL17, CCNB1, CCNG1, CCR3, CCT5, CD24, CD38, CD48, CDC14B, CDC40, CDC42EP3, CDCA7, CDHR4, CDK13, CDK2AP2, CDK8, CDKN2A, CEBPA, CELA1, CEMIP, CENPE, CENPI, CENPK, CEP57, CFAP263, CFDP1, CHD1, CHGA, CHM, CHMP3, CHRNA5, CHST3, CHSY1, CHTOP, CIDEC, CISH, CITED2, CKLF, CKS1B, CLEC1B, CLEC2D, CLIC6, CLVS1, CMKLR1, CMPK1, CNR2, CNTROB, COL20A1, COL5A1, COLGALT1, COPB2, CORIN, COX14, COX4I2, COX5A, COX6C, COX7B, CPB1, CPEB2, CPPED1, CRADD, CREB3L2, CREBZF, CSF1R, CSTB, CTPS2, CTSD, CTSL, CUL4A, CUX1, CXCL1, CXCR5, CYFIP1, CYP4V2, DCDC2, DCTPP1, DDX42, DENND2A, DGKG, DHX29, DLG3, DMPK, DNA2, DNAJB6, DNAJC1, DNTTIP2, DSG2, DTL, DUSP16, DUSP2, DYNLT3, DYNLT5, EBP, ECM1, ECT2, EDAR, EFS, EIF2AK4, EIF4A2, ELP6, EMILIN1, ENDOG, ENG, EPAS1, EPB41L3, EPHB2, EPS15, EPS8L2, EREG, ERO1A, ESCO2, ETS2, EXOC5, EXOSC2, F2, F2RL1, FABP2, FABP7, FAF2, FAM178B, FANCD2, FARP1, FBXO34, FCER1A, FDPS, FEZ2, FGF1, FGF11, FGF13, FGFR3, FIRRM, FKBP1A, FMO5, FN1, FOS, FOSL2, FOXR1, FSCN1, FURIN, FUT2, FZD2, G6PC1, GALNT11, GBP7, GDF2, GDI2, GEM, GIPC1, GIT2, GLRX2, GLS2, GMEB2, GMNN, GNB1, GNB4, GNG11, GNG12, GNGT1, GNL2, GOLPH3, GPBAR1, GPR18, GPRC5A, GRB14, GRB2, GRIA1, GSDME, GSTM4, GTF2A1L, GTF2A2, GTSF1, GUK1, H1-0, H2AC15, H3C8, H4C2, HBEGF, HCCS, HDAC2, HDLBP, HERC4, HES1, HGD, HILPDA, HLA-F, HMX3, HOMER3, HOXA10, HOXC8, HPGD, HPSE, HS6ST2, HSD17B10, HSD17B4, HSP90AB1, HSPB8, HYCC1, ID3, IDS, IFI16, IFI27, IFT70A, IGF2, IGF2R, IGLL1, IHH, IL10RA, IL10RB, IL11, IL1B, IL33R, IL4I1, IL6R, IMPA2, INKA2, INPP5J, IPO9, ISG15, ISLR, ISOC1, ITGA2B, ITGA3, ITGAV, ITGB1, ITGB2, ITGB5, ITGB7, ITPR1, JAG1, KALRN, KANK2, KAT2B, KCNH2, KCNJ13, KCNJ2, KCNJ5, KCNK3, KIF2A, KIF4B, KLF13, KLF6, KLF9, KLHL4, KLHL9, KRT32, KYNU, LACC1, LACTB, LAMTOR2, LAPTM5, LATS2, LCAT, LDHB, LEPROTL1, LHFPL2, LIF, LIMCH1, LIMS3, LIPG, LMBR1, LMNB1, LMO1, LOXL4, LPAR3, LPL, LRP8, LRRC23, LRRC26, LRRC8E, LSM4, LY6E, LYPLA2, M6PR, MAD2L1, MAF1, MAFF, MAN2B2, MANF, MAP2K3, MAP2K5, MARCKS, MASP1, MCM10, MCM6, MCUB, MEF2C, MEIS2, MEPCE, MINK1, MKI67, MLF2, MLXIPL, MMP11, MMP15, MMP19, MNAT1, MNX1, MOSPD1, MRPS21, MRPS23, MS4A6A, MSH2, MSMO1, MT1F, MT1G, MT2A, MTFR2, MTMR6, MTO1, MUC19, MUTYH, MYG1, MYL12A, NAA15, NAA50, NAB2, NAP1L1, NAV3, NCAM1, NDEL1, NDRG1, NDST2, NDUFS2, NDUFS4, NES, NETO2, NEXN, NFAT5, NFX1, NHLRC2, NHLRC3, NIPBL, NIT1, NKG7, NKIRAS2, NLN, NMT2, NNAT, NNT, NOAZFP, NPDC1, NPY1R, NR4A3, NRGN, NRXN3, NUCB1, NUCKS1, NUMA1, NUP153, NUP85, NUP88, NXPE2, OLA1, OR2F2, OR5D14, ORM1, OSBPL1A, OSER1, OSMR, OVOL2, P2RX1, P2RX2, P2RY14, P4HTM, PA2G4, PACSIN2, PADI3, PAIP2B, PAK1IP1, PALLD, PALM2AKAP2, PALS1, PAM16, PAPSS2, PAQR3, PARK7, PARP1, PARP2, PATJ, PATL1, PBK, PCBP1, PCDH1, PCDH17, PCK2, PCYT1A, PDAP1, PDE2A, PDLIM5, PDPK1, PDX1, PDXDC1, PDZRN4, PEBP1, PER2, PEX19, PFDN2, PGBD5, PGF, PHB1, PHRF1, PIGS, PIK3R1, PIK3R4, PINK1, PKD1, PKD2, PLA2G2F, PLA2G5, PLAAT4, PLCB2, PLEKHA3, PLEKHA5, PLIN4, PLOD1, PLPP2, PLTP, PLXND1, PMEPA1, PNLIPRP1, PNP, PNPLA2, POLR3GL, POLRMT, POSTN, PPP1R35, PPP1R3C, PPP2CB, PPP2R1B, PPP2R2C, PPP2R5B, PPP3CB, PPP3R2, PPP6R2, PRAF2, PRICKLE1, PRIM2, PRKACB, PRKAR2B, PRKCB, PRKCQ, PRKCZ, PRNP, PROS1, PROZ, PRRX1, PRSS22, PSIP1, PSMA3, PSMB3, PSMB6, PSMD10, PSMD2, PTGER4, PTGR2, PTK2, PTP4A1, PTPN3, PTPN6, PTPRE, PTPRM, PTPRS, PURB, PVR, PXDN, PXN, PYCR1, PYCR3, RAB11A, RAB11FIP3, RAB3A, RACGAP1, RAD23A, RAD51, RAD51AP1, RAN, RAPGEF3, RASSF5, RB1CC1, RBBP7, RBM14, RBM4, RBM47, RBP5, RBPMS, RCCD1, REEP5, REG4, RERE, RETNLB, REV3L, RFX5, RGS20, RGS4, RGS9, RIN2, RIPPLY3, RNASE4, RND3, RNF14, RNF144B, RNF170, RNF20, ROR1, RPA2, RPL13, RPS27, RPS27A, RRAGA, RRS1, RSPH6A, RSPO4, RUNX1T1, RXFP4, SALL4, SAMD4A, SAMSN1, SAV1, SCUBE2, SDCBP2, SEC11C, SEH1L, SELENOP, SEMA5B, SERBP1, SERHL2, SERINC3, SERPINB1, SERPINE1, SERPINE2, SERPINF1, SESN1, SFR1, SKA3, SKAP1, SLC14A1, SLC18B1, SLC19A1, SLC1A3, SLC25A27, SLC25A4, SLC2A3, SLC2A8, SLC30A1, SLC39A10, SLC8A3, SMAD4, SMARCA2, SMG1, SMPDL3A, SMURF1, SNAP91, SNRK, SOAT1, SOCS7, SON, SOX4, SOX9, SP140, SPATS2L, SPDYE1, SPINK2, SPOCK1, SPRR1B, SPRR2F, SPRYD3, SPTBN1, SRSF5, SRSF8, SSB, SST, ST3GAL1, ST6GALNAC5, STAR, STAT5B, STK10, STK17B, STOM, STX16, STX8, SYNC, SYNCRIP, SYTL2, TACC1, TADA2B, TAGLN, TBC1D10C, TCAF1, TCF12, TCF21, TCF4, TCF7L1, TCFL5, TEAD2, TGFB1, TGFBI, TGFBR2, TGM5, TIGAR, TIMM29, TIMP1, TIPARP, TJP1, TJP2, TLR8, TMEM109, TMEM116, TMEM160, TMEM167A, TMEM179, TMEM38A, TMEM50B, TMT1A, TNF, TNFAIP6, TNFRSF10B, TNFRSF12A, TNFRSF21, TNFRSF25, TNFRSF9, TNS2, TOP2A, TP53BP2, TPP1, TRAFD1, TRAIP, TRDN, TRIM21, TSC22D1, TSPAN8, TSR1, TTC9, TUBD1, TUFM, TUG1, TUSC2, TYMP, UBTF, UCP2, UGCG, UPF2, URB2, USP1, USP48, VAMP1, VAT1, VAV2, VAV3, VCAN, VCL, VEGFA, VEGFD, VOPP1, VPS11, VSIG4, WDR31, WDR45, WRAP73, WSB1, XPO1, XPOT, XRCC5, YOD1, ZBED5, ZBTB16, ZCCHC24, ZDHHC20, ZDHHC6, ZER1, ZFYVE1, ZHX2, ZIC1, ZNF274, ZNF34, ZNF395, ZNF750, ZSCAN1

Column: ADVS-8-2101458-s006.xlsx-S_Table_8_1_TCGA-Unnamed_156
Caption: Supporting Table 8.1  Click here for additional data file
Genes (754): ABCA5, ABCB11, ABCC2, ABHD2, ABHD3, ABL1, ACP3, ACTN2, ADAM19, ADAMTS4, ADGRG2, ADK, ADM, ADRA2A, ADRB1, AGFG2, AGL, AGO2, AGPAT2, AGR2, AHNAK2, AKAP1, AKR1C2, AKT2, AKT3, ALDH18A1, ALDH2, ALDH5A1, ALG14, AMIGO2, AMOTL2, ANGPTL3, ANKLE2, ANXA10, ANXA3, ANXA6, AOAH, AOX1, APEX1, APOD, APOE, APRT, ARAP1, AREG, ARF4, ARFIP1, ARHGAP19, ARHGDIB, ARRB1, ATF7IP, ATG12, ATP13A3, ATP2A1, ATP2C1, ATP5MF, ATP6V1A, AURKA, AXDND1, B3GNT5, BAALC, BACE2, BAG5, BAIAP2L1, BCAR1, BCL9, BCR, BDKRB2, BHMT, BIRC2, BIRC5, BLTP1, BMP6, BMPR2, BNIP3, BRAF, BTG2, C11orf21, C1GALT1C1, C1QB, C5, C6orf52, CA2, CACNA1E, CACNB2, CACNG8, CAMK2D, CANT1, CANX, CAPN13, CARD6, CARM1, CASKIN2, CCDC14, CCDC166, CCL19, CCN2, CCNB2, CCNC, CCNE1, CCNO, CCR4, CCT6A, CD2AP, CD34, CD48, CD63, CD86, CDC20, CDC25A, CDC27, CDC40, CDCA7, CDH10, CDH23, CDH4, CDIN1, CDR2L, CDS2, CEBPD, CEBPG, CENPA, CENPM, CENPP, CEP15, CEP152, CERK, CETN2, CFB, CFLAR, CGRRF1, CHN1, CHST14, CHST5, CKAP2L, CLDN1, CLDN4, CLDN5, CLEC2B, CMC2, CNNM2, CNOT8, CNRIP1, COBL, COPS8, COTL1, COX8A, CPSF4, CPT1A, CPT1C, CRBN, CREB5, CRHBP, CRYZ, CSE1L, CSPG4, CTLA4, CTNND2, CTSC, CUTC, CXCL12, CXCL8, CXCR4, CYB561A3, CYTH3, DAZL, DBNDD1, DCLK1, DCLRE1B, DCP2, DDX39A, DDX41, DDX54, DECR1, DEF6, DEPDC1, DGAT2, DHRS13, DHX9, DIDO1, DMWD, DNAJB6, DOK1, DPY19L1, DRG1, DSC2, DSE, DSTN, DTNBP1, DYNLT1, EBNA1BP2, EDC4, EEF2, EFEMP1, EFNA5, ELOC, EMC6, EPHA2, EREG, ERG, ERN1, ETF1, ETV1, EXO1, EXTL3, F11R, F13A1, FABP4, FABP5, FAM114A1, FAM20A, FAM217A, FARP1, FARP2, FAT1, FBXO11, FCAR, FCGR2A, FCHSD2, FGF12, FGF9, FGL2, FGR, FKBP4, FLNB, FN1, FOSL1, FOXG1, FOXL1, FOXM1, FOXP1, FRYL, FUT8, FXYD3, G0S2, GABBR2, GALE, GALK1, GAS6, GAS7, GATA4, GATD1, GATD3, GBE1, GBP6, GCHFR, GDF15, GDF3, GFPT1, GFRA1, GH1, GHRHR, GINS1, GJA1, GLA, GLIPR1, GLIPR2, GMEB2, GML, GNAI2, GNGT1, GNGT2, GOLGA3, GP1BA, GPATCH1, GPD1, GPR15LG, GPR21, GPRC5A, GRAMD1B, GRB2, GRIPAP1, GSE1, GTF2E2, H1-0, H2AJ, H2AZ1, H2BC18, H2BC21, HADH, HAND1, HAPSTR1, HBQ1, HCK, HDLBP, HGF, HHEX, HIRA, HIRIP3, HLX, HMGN4, HNRNPK, HOMER3, HOXA10, HPCAL1, HPD, HPGDS, HPS4, HR, HSD17B1, HSD17B4, HSF4, HSP90AB1, HSPA9, HTATIP2, HTR7, HYOU1, ID1, ID2, IDH2, IGFBP4, IGFBP6, IL13RA1, IL18, IL1B, INSM1, INTS5, IPO9, IQGAP1, IRF1, IRF7, IRF8, IRS1, ITGA5, ITGAE, ITGB2, ITM2B, ITPKA, ITPKB, ITPR2, JARID2, JPT1, KAT6A, KATNBL1, KCNAB1, KCNE5, KCNJ3, KCNMA1, KCTD17, KDM7A, KHSRP, KIF26A, KIF2A, KIN, KLHL36, KLK6, KNL1, KNTC1, KPNB1, KRAS, L1TD1, LAMA1, LARP6, LARP7, LASP1, LCE3A, LCK, LCORL, LCP1, LDLRAD4, LLPH, LMAN1, LPAR4, LRP8, LRPAP1, LRRC37A3, LRRK1, LTB, LTB4R2, LYN, LYPD1, MAB21L3, MADCAM1, MAF1, MAGEA6, MAOB, MAP1A, MAP6, MAPK1, MAPK7, MAPK8, MAPRE2, MAPT, MARF1, MATCAP2, MAZ, MB21D2, MBL2, MCFD2, MCM4, MDH2, MDK, MELK, MET, MICAL2, MIS12, MIS18BP1, MKKS, MLANA, MLLT10, MLLT11, MMD, MMP12, MMP3, MON1B, MRPL3, MRPS12, MRPS2, MRPS7, MTCL2, MTERF2, MTFMT, MTUS1, MYDGF, MYEOV, MYO1F, MZT1, NABP1, NBN, NCOA3, NDC1, NDRG1, NDUFA10, NDUFAF3, NEK3, NELFA, NEU1, NEXMIF, NFE2L3, NFIL3, NFKBIA, NFKBIZ, NIP7, NLE1, NNMT, NOLC1, NOP56, NOPCHAP1, NPR2, NPR3, NPY1R, NRDC, NRXN3, NSMAF, NSUN4, NT5E, NTRK2, NUAK1, NUDC, NUF2, NUFIP1, NUPR1, OAS2, ODAD1, OGFR, OGT, OLFML2B, OPN1LW, OPTN, OR1N2, OR52I1, OR8U1, ORC1, OSBPL10, OSGIN2, OTOR, OTULINL, P2RX1, PACSIN2, PAIP2, PAK1IP1, PAK5, PAPOLA, PBX2, PCDHB16, PCMTD1, PCSK5, PDCD10, PDE9A, PDGFD, PDIA3, PELI1, PFN1, PHLDB2, PIGR, PIGV, PIK3AP1, PIK3C3, PIK3CD, PIPOX, PKNOX1, PKNOX2, PKP4, PLA2G4A, PLAUR, PLK4, PLXNC1, PMP22, PNLIPRP2, PNPLA4, PNPLA7, PNRC1, POLB, POLD1, POLR1B, POLR2D, POPDC3, POU3F1, PPA1, PPP1R8, PPP2R1A, PPP2R2A, PPP2R3B, PRKAA1, PROS1, PRPF19, PRPS1, PRSS12, PSEN1, PSMA4, PSMB8, PSMD10, PSMD11, PSMD3, PSME1, PTPN1, PTPN11, PTPRA, PTPRC, PTPRK, PTPRS, PWP1, PWWP2A, PXDC1, PXN, PXYLP1, QDPR, QKI, QRFP, QSOX1, RAB22A, RAB27B, RABEPK, RABGAP1, RABGEF1, RAC1, RAD51AP1, RALGAPA1, RAN, RANBP3, RAPGEF4, RASGRP1, RBBP8, RBFOX1, RBFOX2, RFX2, RHOC, RMND1, RNASE1, RNF11, RNF121, RNF144B, RNF187, RPA3, RPL15, RPL28, RPS4X, RPS7, RRAD, RRAS2, RTKN, RTN1, RTN2, S100A4, S1PR4, SAMHD1, SBSPON, SCARB1, SCML1, SCN1B, SDC1, SEC13, SEC16A, SEH1L, SELENOP, SEMA3C, SEMA3D, SEMA5A, SERF2, SEZ6L2, SFR1, SFRP1, SGK1, SGO2, SH2D3A, SH3BP2, SH3BP4, SH3BP5, SIK3, SINHCAF, SIVA1, SKP1, SKP2, SLC15A3, SLC17A1, SLC1A6, SLC20A1, SLC25A14, SLC25A39, SLC25A4, SLC25A6, SLC28A1, SLC2A1, SLC2A2, SLC2A4, SLC30A3, SLC44A4, SLC6A15, SLC7A2, SLC8A1, SLCO1B3, SLFN5, SLK, SLMAP, SMC1A, SMC2, SMG7, SMNDC1, SMTN, SNAP23, SNAP29, SNRPD2, SNTB2, SNU13, SNW1, SNX10, SNX2, SOCS6, SORBS1, SORBS2, SORD, SORL1, SPDEF, SPIC, SPOCK2, SPRY1, SPRYD7, SPTLC2, SRD5A1, SRGAP2, SRPX2, SRSF6, SRSF9, SSBP2, SSR4, ST3GAL6, ST6GAL1, STAT1, STK10, STMN1, STOM, SULF1, SULF2, SUN2, SYNGR3, SYPL1, TACC1, TACO1, TAF1A, TAF2, TANK, TAP1, TBC1D22B, TBC1D24, TBCD, TBX20, TCEA1, TCIM, TCP1, TEAD4, TESK1, TGIF1, THRAP3, THRSP, TICRR, TIMM17A, TIMP2, TIPE1, TLE4, TLL2, TLN1, TM6SF1, TMC6, TMEM176B, TMEM222, TMEM45B, TMSB10, TMSB4X, TNFRSF11B, TNFRSF12A, TNS3, TOM1L2, TP53, TPST2, TPTE2, TRA2A, TRAT1, TRIM29, TRIM55, TRMT61A, TRPV2, TTC1, TUBG2, TUSC2, TXNIP, TYROBP, TYRP1, UBE2G2, UBE2L6, UBQLN2, UBR5, UBXN10, UGCG, UGT2B4, UQCR11, UQCRC2, URM1, USP1, USP10, VASH2, VEGFC, VPS37A, VRK1, VSTM4, WARS1, WASF1, WDR1, WDR46, WFS1, WNK1, WNT10A, WWOX, XKR7, XRCC3, XRCC5, YKT6, ZDBF2, ZFP1, ZFR, ZNF148, ZNF205, ZNF34, ZNF598, ZNF652, ZNF83

Column: ADVS-8-2101458-s006.xlsx-S_Table_8_1_TCGA-Unnamed_157
Caption: Supporting Table 8.1  Click here for additional data file
Genes (748): ABCF2, ABHD17C, ABHD2, ABTB2, ACADVL, ACAT2, ACKR1, ADAM17, ADAMTS4, ADORA2A, ADRB2, AFDN, AGO4, AIDA, AK5, AKR1A1, AKR1E2, ALCAM, ALDH1A3, ALDOC, ANK2, ANK3, ANKRD55, ANOS1, ANTXR1, AP2S1, APIP, APLP2, APOA1, APP, AQP8, ARCN1, ARHGAP11A, ARHGAP12, ARMC6, ARNT2, ARPC1B, ARRDC4, ARTN, ASAH1, ATAT1, ATF3, ATF6, ATOSA, ATP11C, ATP5ME, ATP5PF, AUTS2, AZIN1, B3GAT1, B4GALNT2, BAK1, BARX2, BBOX1, BCL2, BCL3, BECN1, BEST1, BHLHE40, BIN1, BLTP1, BMERB1, BRAF, BRD2, BST2, BTBD2, BTBD7, BTG1, C14orf132, C1orf198, C3AR1, C4A, C4orf33, CACNA1E, CACNA2D2, CAP1, CAP2, CAPG, CAPRIN1, CAPZA1, CAPZB, CARS1, CAV2, CBR1, CCDC126, CCL19, CCL20, CCN1, CCNA1, CCNB1, CCND1, CCNE2, CCNG1, CCT6A, CD1E, CD38, CD3D, CD47, CD63, CD9, CDC42EP2, CDC45, CDCP1, CDHR3, CDK1, CDK14, CDK6, CEACAM8, CENPC, CENPE, CENPM, CENPV, CEP135, CFAP91, CFDP1, CH25H, CHCHD3, CHEK1, CHMP5, CHRNA1, CIDEC, CIRSR, CISD2, CISD3, CKAP4, CKS1B, CLCN3, CLDN2, CLIP1, CLPS, CLTB, CLVS1, CMTM3, CNDP2, CNEP1R1, CNGA3, COL11A2, COL4A2, COL5A2, COLEC10, COX11, COX8A, COXFA4L2, CPEB1, CPSF4, CRABP2, CRB2, CREM, CSRP2, CTH, CUEDC2, CXCL9, CXCR6, CYB5R1, CYP27C1, CYTH1, DBNDD2, DCAF11, DCTN1, DDAH1, DDIAS, DDN, DDX19B, DDX60, DEK, DHX15, DHX58, DIO2, DNAH3, DNTT, DPP8, DQX1, DSP, DUSP10, DUSP2, DUT, E2F5, EARS2, EDNRA, EEIG1, EFR3A, EGFR, EGLN1, EID1, EIF3K, ELOB, ELP1, EME2, EMG1, EMP3, ENO2, ENSA, EPB41L2, EPCAM, EPHX2, EPPK1, EPS15L1, ERBB4, ERCC6L, ETHE1, EXOSC8, EZH2, FADS1, FAM107A, FAM53C, FANCG, FANCI, FAP, FBLN2, FBN2, FBXL3, FBXO2, FCER1G, FCRLA, FDX1, FEM1B, FEZ1, FGB, FGF1, FGF20, FGF9, FGL1, FGL2, FKBP10, FLI1, FMNL2, FMOD, FTCD, FTL, FXR1, FYRD1, FZD1, GADD45A, GALNT7, GAST, GATA3, GATA4, GCDH, GCH1, GDF15, GDF5, GGCX, GH2, GINS2, GJB3, GKAP1, GLB1, GLCE, GLRX3, GLS, GLT8D1, GMCL2, GMPS, GNA15, GNB1, GNG7, GPAT2, GPC1, GPCPD1, GPD1L, GPM6B, GPNMB, GRB7, GRHPR, GRIA3, GRWD1, GSK3A, GSK3B, GSTA4, GSTM1, GSTP1, GSTZ1, GTF3A, GUCA1B, GYPC, H3-3A, HAUS3, HDAC1, HES1, HES6, HGH1, HIBCH, HIF3A, HINFP, HIPK3, HJURP, HLA-DPA1, HLX, HMBOX1, HMG20A, HMGCR, HOMER2, HOXB13, HPS4, HS3ST3A1, HS3ST3B1, HSD17B10, HSPA9, HSPBP1, HSPD1, HSPE1, ICA1, IDI1, IDUA, IFI16, IFIT1, IFIT3, IFNA5, IFNGR2, IGDCC4, IGF2BP1, IKBKB, IL13RA1, IL17RB, IL18R1, IL21, IL2RA, IL7R, IMMP2L, IPO4, IQCF5, IRX4, ITGA1, ITGA9, ITGB4, ITM2B, ITPKA, ITPKC, ITPR2, JPT1, JUNB, KBTBD11, KCNJ2, KCNJ4, KCNN4, KIAA0319, KIAA0930, KIF1B, KIF23, KIF2A, KIF3A, KIF4A, KISS1, KLC2, KLF10, KLF5, KLF9, KLHDC8A, KLHL2, KLHL22, KLRD1, KNL1, KREMEN1, KRT17, KRT19, KRT5, KY, LAIR1, LAMB2, LAMP1, LAPTM4A, LBX2, LDHB, LHPP, LILRA1, LIPA, LITAF, LMCD1, LMNA, LMNB2, LMO2, LPCAT1, LPIN3, LRBA, LRRC8C, LRRN4CL, LSM12, LTBP3, LYN, MAP2K1, MAP3K5, MAP4K5, MAPK3, MAPK7, MCEE, MCHR1, MCM5, MDFIC, MDH2, MED7, MEOX1, MGLL, MICAL2, MIF, MKRN3, MME, MMP13, MOGS, MPZL1, MRGPRX3, MRPL19, MRPL9, MRPS18B, MRPS21, MT2A, MTHFD1, MTOR, MTUS1, MUC1, MUC16, MX1, MYB, MYC, MYO9A, MZT1, MZT2B, NAA16, NCALD, NCK2, NDUFA6, NDUFA8, NDUFAB1, NECAB2, NECTIN4, NEDD4L, NEK4, NFE2L2, NFIA, NIT1, NKX2-6, NLGN2, NME3, NME7, NOD2, NOL8, NPAS2, NPR2, NPY5R, NRGN, NT5E, NTN1, NTS, NUDT5, NUDT7, NUP160, NXN, OLFM1, OPALIN, OR10A5, OR51B5, OR5AS1, OR6B3, OR6C6, ORC2, OS9, OSBPL10, OTULINL, P2RX3, PALMD, PAX3, PCBD2, PCLAF, PDCD4, PDCD5, PDE10A, PDE4B, PDK3, PENK, PFAS, PFDN5, PHLDA1, PHLDA3, PIK3AP1, PIK3CG, PIK3R2, PIN1, PIP4K2C, PITPNM2, PKP1, PLA2G2A, PLA2G6, PLAGL1, PLCH1, PLET1, PLK1, PLSCR1, PMP22, PNPO, POFUT3, POGLUT1, POLD2, POLE, POLE4, POLR2I, POMZP3, POP1, PPARA, PPIG, PPP1R11, PPP2CB, PPP2R1B, PPP2R2C, PPP2R5A, PPP3CA, PPP5C, PRF1, PRG4, PRKCD, PRKCQ, PRKD3, PRKDC, PROM2, PRPF18, PRPS2, PRSS23, PSEN2, PSMA1, PSMB10, PSMD11, PSMD12, PSMD4, PTAFR, PTEN, PTGER4, PTHLH, PTP4A2, PTPN12, PTPRE, PUM3, PYCR1, PYCR3, RAB11FIP1, RAB31, RABIF, RAC1, RACGAP1, RAD54B, RAI14, RAPGEF1, RAPGEF2, RARA, RBL1, RBM15, RBM5, RBM8A, RCBTB2, RDH11, RECK, REEP1, RET, RGN, RGR, RGS3, RHOBTB3, RHOU, RHPN1, RIC8A, RIOK3, RIPOR3, RIT1, RNASE1, RNASET2, RND3, RNF25, ROCK1, ROS1, RPL17, RPL23A, RPP25, RPS16, RPS27, RRM2, RSPO2, RUFY2, S100A11, SAA1, SAC3D1, SAFB2, SAMD4A, SASS6, SCG5, SCNN1G, SDC2, SDHB, SEH1L, SELPLG, SERPINA1, SF3B5, SFPQ, SGK1, SGSH, SH3KBP1, SKA1, SKA3, SKP1, SLC12A9, SLC16A10, SLC19A1, SLC1A7, SLC20A2, SLC25A4, SLC25A6, SLC29A2, SLC2A5, SLC36A1, SLC39A4, SLC39A6, SLC7A5, SLC7A6, SLC9A1, SLCO4A1, SLIT1, SLPI, SMC1A, SMC2, SMC3, SMYD2, SNCA, SNRPD1, SNX5, SOCS3, SOX4, SPARCL1, SPDYE8, SPIB, SPRED2, SPRR2A, SQLE, SRD5A1, SRGAP3, SRP9, SRRT, SRSF8, ST3GAL6, ST8SIA1, STAT5A, STIL, STX11, SULT1B1, SUPT7L, SYBU, SYNE1, TAC1, TAGLN3, TAL1, TAP1, TATDN2, TBC1D8, TBCB, TBX2, TC2N, TCAF1, TCHHL1, TCN2, TEK, TENT4A, TERF2IP, TES, TEX14, TF, THUMPD1, TIMP2, TINAGL1, TIPE2, TK1, TKTL1, TLE6, TLL2, TM4SF1, TMED10, TMEM106B, TMEM176B, TMEM230, TMEM41B, TMEM63A, TMF1, TMPO, TMPRSS2, TMSB15A, TMSB4X, TMT1A, TNFAIP8, TNFRSF19, TNFRSF8, TNNT1, TNS1, TNXB, TOMM40, TOR1B, TP63, TPD52, TPI1, TPM1, TRAF1, TRAPPC11, TRIB1, TRIM3, TRRAP, TSC22D3, TSEN54, TSPOAP1, TTC13, TTF2, TTYH1, TUBB3, TUSC3, TXNIP, U2AF2, UBA2, UBE2I, UBE2M, UBE2S, UBE2Z, UBR7, UNC5A, USP30, USP7, UTP14A, UTRN, VAMP5, VANGL2, VAV2, VEGFB, VPS37A, VTI1B, WARS1, WBP2, WDFY1, WIPI1, WNT10A, WSB2, WT1, XPO1, XRN1, YPEL1, ZCCHC9, ZDHHC7, ZFAND5, ZFAND6, ZNF134, ZNF143, ZNF146, ZNF217, ZNF331, ZNF395, ZNF430, ZNF91, ZZEF1

Column: ADVS-8-2101458-s006.xlsx-S_Table_8_1_TCGA-Unnamed_158
Caption: Supporting Table 8.1  Click here for additional data file
Genes (726): ABAT, ABCB9, ABCC5, ABCD3, ABHD10, ACAN, ACOT8, ACOX1, ACSF2, ADAM10, ADAM28, ADIPOQ, ADRA1B, ADRA2B, ADRB3, ADSS1, AFM, AGPAT1, AIP, AKAP12, AKR1C2, AKT2, ALAS1, ALB, ALCAM, ALG5, ALK, ALKBH5, AMD1, AMOTL2, ANKRD36, AP1G1, AP3D1, AP4S1, APCDD1L, APOE, APP, APPL1, ARHGAP19, ARMC8, ARPP19, ARRDC2, ARSB, ARSF, ASAH2B, ASF1B, ASPH, ASS1, ATIC, ATL2, ATP10D, ATP5MC2, ATP6V0D1, ATP6V1B1, ATR, ATRNL1, ATXN7, ATXN7L1, AURKAIP1, AVPR1A, AZIN1, B4GALT6, BAALC, BAG2, BASP1, BCAR3, BCAS2, BCAT1, BCKDHA, BCKDHB, BEX3, BHLHA15, BICDL2, BIN1, BLTP2, BMF, BNIP3, BPNT1, BRD2, BTG3, BTK, BTN2A2, C1QBP, C1QTNF12, C1R, CA9, CALCOCO1, CALD1, CALML4, CAMK2B, CAP2, CAPN3, CAPSL, CASQ2, CAV1, CAV2, CAVIN1, CBFA2T2, CBX3, CBX5, CCL21, CCL7, CCN2, CCNG1, CCNL1, CCPG1, CCR5, CCR9, CD22, CD300LF, CD37, CD40, CDC42SE2, CDC6, CDCA3, CDCA7, CDH16, CDK1, CDK5R1, CDKN1A, CDKN1B, CDYL2, CEBPD, CENPU, CEP126, CEP57, CFAP276, CFD, CHD7, CHEK1, CHGA, CHMP7, CHRNA1, CISH, CLDN10, CLDN15, CLN8, CLRN1, CMAS, CNPY2, CNPY3, CNTNAP2, COL11A1, COL27A1, COL4A1, COPS6, CORO1B, COX5A, CPE, CPNE1, CPSF4L, CREB3L2, CREBRF, CRISPLD1, CRYAB, CSRNP1, CTH, CTNND1, CTSH, CUL4B, CWF19L2, CXCL12, CXCL8, CYBB, CYP1B1, CYP26A1, CYP4B1, DAPK1, DCLRE1A, DCUN1D5, DDC, DDIT3, DDT, DDX31, DDX52, DENND1A, DENND4A, DEPDC1, DGKK, DHRS11, DIAPH2, DIDO1, DIPK1C, DLG4, DNAJC2, DNM1L, DOLK, DPAGT1, DSG2, DUSP7, DUSP8, E2F8, EBF3, EBNA1BP2, ECI1, ECT2, EDN3, EGLN3, EHD3, EIF3B, EIF4A1, EIF4B, EIF5, EIF5B, ELAVL2, ELMOD2, EMB, ENAH, ENDOD1, ENO2, ENPEP, EPHA2, EPHB6, ERCC4, ERLIN1, ETFB, ETV6, EVI5L, EZR, FABP3, FAM131A, FAM193B, FAM241A, FAM3D, FARP1, FAS, FBL, FBN2, FBXW8, FCGR2A, FCGR2C, FEM1B, FEZ1, FGF13, FGFR1, FGR, FITM1, FLRT2, FOSL2, FOXM1, FST, FXYD6, FYN, G3BP1, GAMT, GAREM1, GATM, GBE1, GCHFR, GCNT4, GDF15, GDF6, GHSR, GINS2, GLIPR2, GLRX, GM2A, GMFG, GNB1, GOT1, GPER1, GRB14, GRIA3, GRIN2A, GRINA, GSN, GTF2A2, GUK1, H2AZ2, HAS2, HCFC1R1, HDAC2, HEG1, HELLS, HES6, HEXIM1, HHEX, HHIP, HIF1A, HIPK1, HIRA, HLA-DMB, HLF, HNF4G, HNRNPA1, HRAS, HSD11B1, HSPA1B, HSPA2, HSPA6, HSPA9, HSPB1, IBSP, ID2, IER3, IER3IP1, IFNW1, IFRD2, IGDCC4, IGF1, IGF2R, IGFBP3, IGFBP4, IL13RA1, IL17RB, IL1RAP, IL2RG, IL6R, ILRUN, IMPA2, INPP5A, INPP5F, IRAG1, IRF4, IRF8, ISCU, ISG15, ISL1, ISLR, ITGAL, ITGAV, ITGB5, ITGBL1, ITPKB, JADE1, JAM3, KCNH2, KCNJ5, KCNMA1, KCNN4, KCTD8, KIF12, KIFAP3, KIFBP, KIFC1, KIT, KLF4, KPNA2, KRT18, KRT5, KRT7, KRT86, KYNU, LAMP3, LANCL3, LAPTM5, LARP4, LGALS8, LGMN, LIF, LIPG, LMNB1, LMO7, LPIN2, LRP3, LRRC57, LTB, LTBP3, LTBP4, LUZP4, LYL1, LYSMD4, MAFF, MAML3, MAN1A1, MAP2K1, MAP2K2, MAP3K3, MAP4K1, MAP4K2, MAPK8IP3, MAPT, MARF1, MBP, MCC, MCTP2, MCTS1, MEAK7, MEF2C, MELK, MLF1, MMP10, MMP14, MOB4, MORN5, MPO, MREG, MRPL12, MSI1, MT1G, MT2A, MTHFD1, MTHFD2, MTO1, MUC1, MXD1, MYBPC3, MYLIP, MYO1G, NAA15, NAALADL1, NCF2, NDUFA3, NDUFA9, NDUFV3, NEIL3, NEK11, NET1, NEU4, NF1, NFATC1, NFYB, NFYC, NHERF1, NIBAN1, NIFK, NME5, NMT2, NMUR2, NOTCH2, NPLOC4, NPR1, NPR3, NR1H4, NR2C1, NR4A2, NRSN2, NT5E, NTHL1, NUCLEOLIN, NUDT4, NUP153, NUP37, NUSAP1, NXPH2, NXPH4, NYNRIN, OAS2, OBSL1, OGA, OGT, OR10AG1, OR4B1, OR8A1, ORC4, OSM, OTUD4, OXLD1, P2RX4, PAK1, PCGF3, PCYOX1, PDE4D, PDGFA, PDGFD, PDK1, PDLIM7, PDP2, PECAM1, PFN4, PGBD5, PGM2, PID1, PKD2L1, PKIB, PLA2G4A, PLAA, PLAAT4, PLAC1, PLAGL1, PLCB4, PLCG2, PLEKHA4, PLEKHH1, PLLP, PNN, POLD4, POLDIP3, PORCN, POU5F1, PPARG, PPP2R5A, PPP2R5B, PPP3CC, PQBP1, PRG2, PRG4, PRKAG2, PRKAR1A, PRNP, PROX1, PRP4K, PRPF38A, PSAP, PSAT1, PSEN1, PSIP1, PSMD12, PSMD13, PSMD5, PSME2, PSPC1, PSRC1, PTBP3, PTEN, PTOV1, PTP4A3, PTPRZ1, PTTG1, PTX3, PWWP3B, QTGAL, RAB33B, RAB40C, RAC2, RAC3, RAD21, RAD54B, RAE1, RALGPS1, RANGAP1, RAPSN, RASA4, RASAL2, RBM12, RBM14, RBM3, RBM38, RBM47, RBP1, RBPMS, REEP1, RET, RFWD3, RGCC, RGS1, RGS4, RIPOR2, RMND5B, RNF126, RNF144A, RNF26, RNF7, RPF2, RPL10L, RPL18, RPS20, RPS21, RPS27A, RPS29, RPS6KA1, RPS9, RPTN, RRP1, RSRC2, RTEL1, RTN4, RUVBL1, S100A1, S100A14, S100A6, S100A8, S100P, S1PR4, SAC3D1, SAT1, SCCPDH, SCML1, SCNN1A, SDC3, SDF2L1, SECISBP2L, SELENOW, SEPHS1, SERBP1, SERPINB2, SERPINB8, SERTAD2, SGCB, SH2B3, SHISA7, SHOC2, SLAMF8, SLBP, SLC10A3, SLC16A1, SLC16A6, SLC22A17, SLC25A29, SLC25A37, SLC25A5, SLC25A51, SLC26A2, SLC26A4, SLC26A5, SLC2A3, SLC2A4, SLC2A6, SLC2A9, SLC35A4, SLC35D3, SLC39A4, SLC39A6, SLC3A1, SLC4A7, SLC6A2, SLC9A6, SLCO3A1, SLFN12, SLIT2, SMARCA1, SMARCA2, SMARCA5, SMC1B, SMCO4, SMO, SNCA, SNN, SNRPB, SNU13, SNX14, SON, SOWAHC, SOX4, SPEG, SPIN4, SPOCK1, SPRY2, SRP14, SS18, SSB, SSBP4, STC1, STEAP3, STK26, STX16, STX1A, SULT1A1, SULT1C2, SUN2, SYCP2, SYNGR3, TAF7, TAGLN, TCF25, TCF3, TCF7, TCTA, TEX261, TFDP1, TFRC, TGM2, THAP12, THOC2, TIRAP, TK1, TM7SF3, TMBIM4, TMEM158, TMEM170A, TMEM201, TMEM47, TMEM74, TMOD1, TMSB10, TNFAIP2, TNFRSF1A, TNFRSF21, TNFSF10, TNMD, TNPO2, TNRC6B, TNRC6C, TOR1AIP2, TPP2, TPPP2, TRA2B, TRAK2, TRAM2, TRH, TRIM29, TRIM63, TSC22D1, TSEN54, TTC13, TUBA4A, UBA1, UBL5, UCN, UMPS, UPK1B, USP2, USP4, VASH2, VCL, VCP, VCX3A, VEGFA, VILL, VKORC1, VMP1, VSX2, VWA8, VWF, WASF1, WDR54, WIPF1, WIPI1, WWTR1, XCL1, XPO7, YIPF5, YTHDC1, ZBTB11, ZC3H12C, ZFP36L1, ZFTA, ZKSCAN3, ZNF140, ZNF157, ZNF207, ZNF281, ZNF510, ZNF532, ZNF740, ZNF862

Column: ADVS-8-2101458-s006.xlsx-S_Table_8_1_TCGA-Unnamed_159
Caption: Supporting Table 8.1  Click here for additional data file
Genes (739): ABAT, ABCB1, ABCB10, ABCC1, ABCC10, ABHD11, ABHD15, ABHD2, ABHD8, ABRAXAS2, ACADM, ACAT1, ACOT6, ACSL3, ACTL6B, ADAM19, ADAM22, ADAP2, ADGRL2, AEBP1, AIFM1, AK3, AKIRIN1, AKR1C2, ALDH3B2, ALDH6A1, ALG8, ALKBH1, ALPK2, AMPD3, ANLN, AP2M1, APOO, APP, APPBP2, ARF4, ARL14, ARL2BP, ARL5A, ARPC2, ASAH1, ASGR1, ASPSCR1, ATP1A1, ATP5MC2, ATP6AP1, ATP6AP2, AVL9, AXL, B2M, B3GALNT1, B3GALT6, B4GALNT3, B4GALT1, BAD, BBX, BCAM, BCL2, BHLHE40, BLMH, BLVRB, BPTF, BRD3OS, BTD, BTF3L4, BTG1, C1GALT1C1, C1R, C1RL, C1orf21, CACHD1, CACNG6, CALD1, CALHM6, CALML4, CAMK2A, CAMK2N1, CAPS, CARD11, CARMIL1, CARNMT1, CAST, CAVIN1, CCDC110, CCDC8, CCL2, CCL22, CCNB1, CCND1, CCNG2, CCNO, CD109, CD244, CD2AP, CD302, CD84, CD86, CDC42EP2, CDC42EP3, CDCA3, CDCA7, CDH12, CDH19, CDK1, CDK4, CDK6, CDKN2C, CDT1, CDX2, CEACAM5, CELF2, CENPO, CEP170, CFLAR, CFTR, CHAF1B, CHCHD1, CHST2, CIITA, CITED2, CLIC1, CLIP1, CLU, CNGA1, CNN2, CNR1, CNTROB, COIL, COL1A2, COPE, COPS2, COQ5, COTL1, COX6C, COX7B, CP, CPA3, CRIP1, CRLS1, CRNN, CSF1R, CSNK1A1, CSTF2, CTSV, CUX1, CX3CL1, CXCL2, CXCR1, CYBA, CYBB, CYP4B1, CYP4F11, DAB2, DACH1, DAPK2, DBF4, DDC, DDN, DDOST, DENND5A, DENR, DHCR24, DHFR, DHRS9, DHX8, DLG3, DLK1, DMTN, DPP4, DPYSL3, DRC1, DST, DUOX1, E2F2, ECM2, EFNA1, EFNB2, EGFR, EIF4A2, ELK1, ELMO2, ELN, ELOVL6, EML3, ENAH, ENPP3, EP300, EPAS1, EPHA1, EPHA6, EPSTI1, ERGIC2, ERP29, ESD, F10, F11R, FABP4, FABP5, FAHD2A, FAM131A, FAM162B, FAM3C, FAM89A, FBLN1, FBXO6, FCGR2B, FDXR, FERRY3, FES, FEZ1, FGFRL1, FHDC1, FHL2, FITM1, FKBP5, FOS, FOSL1, FOXC1, FOXP1, FSTL5, FUBP1, FUT2, FYB1, FZD6, GADD45A, GADD45G, GAS1, GASK1B, GATA3, GATA6, GDF11, GDF15, GDF7, GDPD1, GEM, GET3, GFPT1, GHSR, GJA1, GJB4, GLI2, GLS, GM2A, GMPPB, GMPS, GNA12, GNB1, GPBAR1, GPC3, GPR32, GPSM1, GPSM2, GRB2, GRHL2, GRIA3, GRK2, GSN, GTF2F2, GTSE1, H2AZ1, H2BC13, H4C2, HAND2, HBB, HBEGF, HDC, HELLS, HELZ2, HERPUD1, HES1, HGF, HHEX, HIBCH, HLA-DQA1, HLA-F, HLTF, HMGB1, HNF4G, HNRNPAB, HOMER2, HOXA9, HSP90AA1, HSPH1, HTR2C, IER5L, IFI16, IFITM1, IFITM3, IFNGR1, IFRD1, IFT57, IGBP1, IGF2R, IL13RA1, IL13RA2, IL1R2, IL6, ILF2, ING2, IPO5, ISLR, ITGB1, ITGB2, ITGB5, JARID2, KCNJ6, KCNK7, KDM4C, KDM5C, KHDC4, KHNYN, KIAA0930, KIF18B, KIF23, KIFC1, KLF5, KLHL23, KLK9, KNTC1, KPNA2, KRT16, KRT6A, LAIR2, LAMA2, LAMB2, LAMC1, LAMP1, LAMP2, LARP1, LARS1, LGALS3BP, LHPP, LIFR, LIMS2, LMNB1, LPAR1, LRFN3, LRFN5, LSM14B, LTB4R2, LTBP2, LY6E, LY75, LYSET, LYZL4, MACROH2A1, MAGEL2, MAN2C1, MAP2, MAP2K2, MAP7, MAPK3, MAPKAPK3, MBNL2, MBP, MDH1, MDM2, MED12, MEIS2, MELK, METTL13, MGAT1, MGAT2, MGLL, MICALL2, MICU1, MLF2, MLNR, MME, MMP10, MMP15, MN1, MOCS2, MOGAT2, MSN, MTHFD2, MTNR1A, MUC3A, MUSTN1, MX1, MXD1, MXRA8, MYBBP1A, MYC, MZB1, N4BP2L2, NACA, NANS, NASP, NATD1, NBPF1, NCAPD2, NCAPH, NDC80, NDUFA7, NDUFAF3, NDUFB10, NDUFB3, NDUFB5, NEFH, NEFM, NELFE, NEUROG1, NFS1, NGFR, NHERF2, NKX3-1, NME1, NME3, NOTCH3, NPC2, NPFFR1, NPR3, NSD3, NSUN3, NTHL1, NUDT12, NUP205, ODC1, OLFM1, OPN3, OR4X2, OR5J2, ORC1, ORC5, ORM1, OSGIN2, OSM, OTUB1, PAIP1, PAX3, PCNA, PCSK1N, PCSK9, PDE10A, PDZD11, PFKFB3, PGM2, PHC1, PHF5A, PHF8, PHLDA2, PHTF2, PI3, PIGN, PLA1A, PLAU, PLK2, PLK4, PLSCR3, PMP22, POFUT3, POGLUT1, POLD3, POLR1B, POLR1F, POLR3K, PON1, POP7, PPM1B, PPP1R12A, PPP1R18, PPP2R5C, PPP2R5D, PPP2R5E, PREX1, PRKCA, PRKCSH, PRKCZ, PRPSAP2, PRSS23, PSAT1, PSMA6, PSMD13, PSMD7, PSME1, PTGS2, PTMS, PTP4A1, PTPN13, PTPN4, PTTG1, PWP2, PXDN, RAB26, RAB3B, RAB6A, RAB8B, RABEP1, RABGGTA, RAD1, RAD23B, RAD54B, RAET1L, RAF1, RALGDS, RANBP1, RAP1B, RAP1GAP2, RARA, RASD1, RASGRP3, RASSF4, RBMS1, RBMY1A1, RBPMS, RCAN2, RCC1, RCN3, REEP5, RELB, RESF1, RFC2, RGS16, RGS2, RGS4, RGS7, RHOBTB2, RIN3, RITA1, RND3, RNF125, RNF19B, ROGDI, RPA3, RPE, RPL18A, RPL36AL, RPL7, RPS21, RPS4Y1, RPS6KA6, RRM2, RSAD1, RSAD2, RSPH14, RUNX2, RXYLT1, S100A10, S100A2, S100A3, S100A4, S100P, SACK1F, SAMM50, SAT1, SAXO5, SCAF4, SCARB1, SCG3, SDC4, SELP, SEMA6A, SERINC2, SERPINB6, SESN2, SESTD1, SFN, SFRP1, SFT2D2, SGO2, SGTB, SH3BGRL2, SH3BP4, SHISAL1, SIVA1, SKAP1, SKI, SLA, SLC10A2, SLC11A2, SLC14A1, SLC15A3, SLC16A4, SLC17A6, SLC1A4, SLC22A4, SLC25A1, SLC25A37, SLC26A11, SLC29A1, SLC2A5, SLC30A1, SLC30A5, SLC38A3, SLC39A8, SLC3A2, SLC44A1, SLC45A3, SLC46A1, SLC46A3, SLC5A3, SLC6A1, SLC8A1, SLC9A1, SLCO1B3, SLIT3, SLITRK4, SMARCA1, SMPD1, SMPDL3B, SNRPA1, SNTA1, SNX8, SORCS2, SOX11, SP4, SPATA6, SPEG, SPRR3, SQOR, SREBF2, SREK1, SRP19, SRSF6, SSX2IP, ST8SIA5, STARD13, STAT1, STBD1, STEAP3, SYBU, SYF2, SYNE1, SYNGR2, SYNM, SYT11, TACC3, TAF4B, TAF9B, TAOK1, TARBP1, TBC1D2B, TBC1D31, TBXT, TCEA3, TCF7L1, TCN2, TENT5C, TESC, TET1, TFF1, TGFBR2, TGFBRAP1, THBS1, TIMP2, TJP2, TLR4, TLR9, TM6SF2, TM7SF3, TMEM176B, TMEM184B, TMEM200A, TMEM248, TMEM91, TMEM97, TMPO, TMUB2, TNFSF12, TNFSF13, TNFSF9, TNIK, TNK2, TNS3, TOP1MT, TOP2A, TOR4A, TOX, TRAF5, TRAM1, TREM2, TRIB1, TRIB3, TRIM23, TRIM29, TRIP11, TRIP13, TRPM5, TRPS1, TSEN2, TSPO2, TSPY1, TSSK6, TTK, TTYH3, TUBA4A, TUT4, TXLNG, TYMS, TYW5, UBA3, UBA7, UBALD2, UBASH3B, UBB, UBE2N, UBE2T, UBE2V2, UBE4A, UCHL1, UFSP2, UGP2, ULK2, UNCX, USP34, UVRAG, VARS1, VGLL4, VPS37B, VSIG4, VSIR, VWF, WASHC3, WDR31, WDR44, WIPF2, WNT4, WSB1, WWC1, XDH, XPA, YAE1, YEATS4, YPEL2, YY1AP1, ZBTB1, ZBTB18, ZBTB7B, ZEB2, ZMYM2, ZNF134, ZNF155, ZNF404, ZNF436, ZNF474, ZNF518A, ZNF536, ZNF830
